Gene lists read by software from the paper's tables and supplementary files (Rummagene). Names were converted to human gene symbols, whatever the organism studied; row order is not kept.

Genes (16): ERCC8 FGFR3 FLT3 FOXF1 KRT2 MATN3 MTMR3 NUCLEOLIN NUP54 PPP4R2 RPL36 SCGB1D1 SCO2 SLC28A1 TMX1 UBQLN4
Column: pone.0123047.s003.xlsx-Table_S2_C5_CC_trt_5_-_trt_0-Unnamed_289

Genes (16): ESPN FGFR4 FLT4 FOXF2 KRT3 MATN4 NAE1 NCOA6 NUP98 PRC1 RPP30 SCGB1D2 SDHA SLC28A2 TOMM22 UGGT1
Column: pone.0123047.s003.xlsx-Table_S2_C5_CC_trt_5_-_trt_0-Unnamed_290

Genes (16): EXOSC3 FLT1 FLVCR1 FOXH1 KRT31 MBL2 NARS1 NCR1 NXF3 PTK2 RPP38 SCRG1 SDHB SLC29A1 TOMM34 UGGT2
Column: pone.0123047.s003.xlsx-Table_S2_C5_CC_trt_5_-_trt_0-Unnamed_291

Genes (16): EXOSC7 FLT3 FOLH1 FTH1 KRT5 MEP1A NCF1 NDUFA13 OASL PTPN21 RPP40 SCUBE1 SDHC SLC2A1 TPR UGT1A4
Column: pone.0123047.s003.xlsx-Table_S2_C5_CC_trt_5_-_trt_0-Unnamed_292

Genes (16): EZH2 FLT4 FOLR1 FTL KRT6A MEP1B NCKAP1L NEK11 OGG1 PXN RPS19 SDF2 SDHD SLC2A2 TRIM23 UGT2B28
Column: pone.0123047.s003.xlsx-Table_S2_C5_CC_trt_5_-_trt_0-Unnamed_293

Genes (16): FAM186B FLVCR1 FRS2 FZR1 LASP1 MEPE NF2 NMB OIP5 RABGAP1 RPS19BP1 SECTM1 SHMT2 SLC30A3 TRIM27 UPK1A
Column: pone.0123047.s003.xlsx-Table_S2_C5_CC_trt_5_-_trt_0-Unnamed_294

Genes (16): FAU FOLH1 FUT1 GATAD2A LATS1 MFNG NFYA NMUR1 OPA1 RAE1 RPS7 SEMA3E SLC22A4 SLC33A1 TUSC3 USE1
Column: pone.0123047.s003.xlsx-Table_S2_C5_CC_trt_5_-_trt_0-Unnamed_295

Genes (16): FBXL4 FOLR1 FXYD1 GCM1 LATS2 MGP NFYB NOS1 PARP1 RANBP9 RRP1 SEMA3F SLC25A1 SLC34A2 UBQLN4 VAPB
Column: pone.0123047.s003.xlsx-Table_S2_C5_CC_trt_5_-_trt_0-Unnamed_296

Genes (16): FBXO7 FRS2 FXYD3 GCSH LCK MIA NFYC NPFF PAX8 RNF19A RRP9 SEMG1 SLC25A11 SLC35B1 UCP3 VCP
Column: pone.0123047.s003.xlsx-Table_S2_C5_CC_trt_5_-_trt_0-Unnamed_297

Genes (16): FGA FUT1 FZD10 GEMIN8 LDB3 MIF NHP2 NR0B1 PDIA4 RPGRIP1L RSF1 SEMG2 SLC25A12 SLC39A1 UQCRB VWF
Column: pone.0123047.s003.xlsx-Table_S2_C5_CC_trt_5_-_trt_0-Unnamed_298

Genes (16): FGB FXYD1 FZD2 GJA1 MMP10 NRP2 P3H4 PDIA5 RTCA SAC3D1 SERPINA1 SLC25A13 SLC39A7 SNU13 UQCRC1 YIPF4
Column: pone.0123047.s003.xlsx-Table_S2_C5_CC_trt_5_-_trt_0-Unnamed_299

Genes (16): FGG FXYD3 FZD3 GJA8 LIG4 MMP11 NKX2-1 NSMAF PHB1 RUVBL1 SASS6 SERPINA7 SLC25A14 SLC3A1 UQCRH YIPF6
Column: pone.0123047.s003.xlsx-Table_S2_C5_CC_trt_5_-_trt_0-Unnamed_300

Genes (16): FGL1 FZD10 FZD5 GJB1 LIMA1 MMP13 NKX2-5 NT5E PHF12 RUVBL2 SCEL SFN SLC25A15 SLC4A2 USO1 YKT6
Column: pone.0123047.s003.xlsx-Table_S2_C5_CC_trt_5_-_trt_0-Unnamed_301

Genes (15): FGL2 FZD2 FZD6 GJB2 LLGL1 MMP2 NLRP5 NTS PHF21A SAP18 SFRP1 SLC25A22 SLC4A3 VAMP4 ZFYVE1
Column: pone.0123047.s003.xlsx-Table_S2_C5_CC_trt_5_-_trt_0-Unnamed_302

Genes (15): FIGLA FZD3 GABBR1 GJD3 LMNB1 MMP20 NOC4L OAS2 PIN4 SAP30 SFRP4 SLC25A27 SLC5A6 VAPB ZW10
Column: pone.0123047.s003.xlsx-Table_S2_C5_CC_trt_5_-_trt_0-Unnamed_303

Genes (13): FMR1 FZD5 GABBR2 GLE1 MMP3 NOD2 OAS3 PITRM1 SCAF11 SFRP5 SLC25A3 SLC6A1 VDAC1
Column: pone.0123047.s003.xlsx-Table_S2_C5_CC_trt_5_-_trt_0-Unnamed_304

Genes (14): FOXE3 FZD6 GABRA1 GNA14 MMP7 NOL3 OLR1 PITX2 SDAD1 SGCA SHROOM1 SLC25A4 SLC6A2 VDAC2
Column: pone.0123047.s003.xlsx-Table_S2_C5_CC_trt_5_-_trt_0-Unnamed_305

Genes (15): FOXF1 GABBR1 GABRA2 GNAI1 LRPPRC MMP8 NOL4 OS9 PMF1 SETX SGCB SHROOM2 SLC25A6 SLC6A7 VDAC3
Column: pone.0123047.s003.xlsx-Table_S2_C5_CC_trt_5_-_trt_0-Unnamed_306

Genes (14): FOXF2 GABBR2 GABRA3 GNAS LRRFIP1 MMP9 NOL6 OTOF PML SGCD SHROOM3 SLC6A9 SLC9A6 WTAP
Column: pone.0123047.s003.xlsx-Table_S2_C5_CC_trt_5_-_trt_0-Unnamed_307

Genes (15): FOXH1 GABRA1 GABRA4 GOLGA3 LSP1 MSMB NOL8 PCSK1N PNMA1 SGCE SHROOM4 SLC29A2 SLC7A2 SMCP XPO7
Column: pone.0123047.s003.xlsx-Table_S2_C5_CC_trt_5_-_trt_0-Unnamed_308

Genes (14): FTH1 GABRA2 GABRA5 GOSR1 LYAR MIEF1 MUC2 NOLC1 PCYT1A PNO1 SGCG SIRT2 SLC9A6 SLU7
Column: pone.0123047.s003.xlsx-Table_S2_C5_CC_trt_5_-_trt_0-Unnamed_309

Genes (14): FTL GABRA3 GABRA6 GPAA1 LYST MUC5AC NOM1 PDE4A POLA1 SHH SLC30A9 SLCO1B1 SMAD2 SOD1
Column: pone.0123047.s003.xlsx-Table_S2_C5_CC_trt_5_-_trt_0-Unnamed_310

Genes (14): FXR1 GABRA4 GABRB1 GPBP1 MAD2L1 MYOC NOP10 PDE4B POLG2 SLC4A1 SLCO2A1 SLIT1 SMAD4 SOD2
Column: pone.0123047.s003.xlsx-Table_S2_C5_CC_trt_5_-_trt_0-Unnamed_311

Genes (13): FZR1 GABRA5 GABRB2 GPN3 MAF NHERF1 NOP14 PDE4D POLH SLIT3 SMARCA2 SNTB2 SPG7
Column: pone.0123047.s003.xlsx-Table_S2_C5_CC_trt_5_-_trt_0-Unnamed_312

Genes (13): GABRA6 GABRB3 GATAD2A GRIN1 MAP1A NDP NOP2 PDLIM5 POLI SMARCA4 SMC3 SPHK1 SUCLA2
Column: pone.0123047.s003.xlsx-Table_S2_C5_CC_trt_5_-_trt_0-Unnamed_313

Genes (14): GABRB1 GABRD GCM1 GSK3B MAP1B NHERF4 NID2 NOP56 POLQ SMARCA5 SMR3B SMTN SPHK2 SUCLG1
Column: pone.0123047.s003.xlsx-Table_S2_C5_CC_trt_5_-_trt_0-Unnamed_314

Genes (14): GABRB2 GABRE GCSH GTF2F1 MAP1S NOG NOP58 PEX13 POLR1C SMARCB1 SNTB1 SORBS1 SPINT1 SUPV3L1
Column: pone.0123047.s003.xlsx-Table_S2_C5_CC_trt_5_-_trt_0-Unnamed_315

Genes (14): GABRB3 GABRG2 GEMIN2 GTF2H1 MAP2 NPAS2 NPPB PITPNM1 POLR1E SMARCC1 SNTB2 SORBS2 SPTAN1 SURF1
Column: pone.0123047.s003.xlsx-Table_S2_C5_CC_trt_5_-_trt_0-Unnamed_316

Genes (14): GABRD GABRQ GEMIN4 GTF2H4 MAP3K11 NPC1 NPY PKMYT1 POLR2A SMARCC2 SNTG1 SPRR1A SSR3 TAMM41
Column: pone.0123047.s003.xlsx-Table_S2_C5_CC_trt_5_-_trt_0-Unnamed_317

Genes (14): FASTKD4 GABRE GABRR1 GEMIN8 GTF3C1 MAP4 NPM1 NUCB1 PLCE1 POLR2B SMARCD1 SNTG2 SPRR1B STBD1
Column: pone.0123047.s003.xlsx-Table_S2_C5_CC_trt_5_-_trt_0-Unnamed_318

Genes (14): GABRG2 GABRR2 GJA1 GTF3C2 MAP7 NPM2 NUCB2 PLP2 POLR2D SMARCD2 SOD1 SPRR3 STEAP2 TFAM
Column: pone.0123047.s003.xlsx-Table_S2_C5_CC_trt_5_-_trt_0-Unnamed_319

Genes (14): GABRQ GAL3ST1 GJA8 GTF3C3 MAPRE1 NR6A1 ODAM PML POLR2E SMARCD3 SPG7 SPTA1 STRN4 TFB2M
Column: pone.0123047.s003.xlsx-Table_S2_C5_CC_trt_5_-_trt_0-Unnamed_320

Genes (14): GABRR1 GJB1 GTF3C4 MAPT NIPSNAP2 NRM PNPLA8 POLR2J SMARCE1 SPN SPTAN1 STS TENM1 THG1L
Column: pone.0123047.s003.xlsx-Table_S2_C5_CC_trt_5_-_trt_0-Unnamed_321

Genes (14): GABRR2 GHR GJB2 GTF3C5 MARCKS NSRP1 OPTC POLR2L POMC SMC3 SPTB SRGN STX16 TIMM10
Column: pone.0123047.s003.xlsx-Table_S2_C5_CC_trt_5_-_trt_0-Unnamed_322

Genes (14): GAL3ST1 GJA1 GJD3 GTF3C6 MARK1 NSUN2 ORM1 POLR3C POMGNT1 SMUG1 SPTBN1 SSPN STX2 TIMM13
Column: pone.0123047.s003.xlsx-Table_S2_C5_CC_trt_5_-_trt_0-Unnamed_323

Genes (14): GAS1 GJA4 GLE1 GUCY1A1 MARK4 NUAK2 ORM2 PLPP1 POLR3G SNAPC4 SPTBN2 SST SYTL2 TIMM17A
Column: pone.0123047.s003.xlsx-Table_S2_C5_CC_trt_5_-_trt_0-Unnamed_324

Genes (14): GJA8 GNA14 GUCY1B1 MCF2 NIPSNAP2 NUDT21 OSM POLR3H PPIF SP100 SPTBN4 TAC1 TIMM17B TM4SF4
Column: pone.0123047.s003.xlsx-Table_S2_C5_CC_trt_5_-_trt_0-Unnamed_325

Genes (14): GHR GJD3 GNAI1 HBA2 MCM2 NUFIP1 PAPPA POLR3K PPP1R11 SP140 SRCIN1 TAC3 TIMM23 TMED10
Column: pone.0123047.s003.xlsx-Table_S2_C5_CC_trt_5_-_trt_0-Unnamed_326

Genes (14): GJA1 GLRA1 GNAS HBB MCM3 NUP107 PCSK1N POP1 PPP1R17 SPTBN1 STAU1 TCN2 TIMM44 TMED2
Column: pone.0123047.s003.xlsx-Table_S2_C5_CC_trt_5_-_trt_0-Unnamed_327

Genes (14): GJA4 GNRHR GOLGA3 HBD MCM7 NUP133 PCSK2 POP7 PTPA SPTBN4 STK38L TFPI2 TIMM50 TMEM59L
Column: pone.0123047.s003.xlsx-Table_S2_C5_CC_trt_5_-_trt_0-Unnamed_328

Genes (14): GJA8 GOLM1 GOSR1 HBE1 MDM2 NUP153 PCSK5 PPARGC1A PPT1 SRP68 STOM TGFB1 TIMM8B TMX1
Column: pone.0123047.s003.xlsx-Table_S2_C5_CC_trt_5_-_trt_0-Unnamed_329

Genes (14): GJD3 GP1BA GPAA1 HBQ1 MEFV NUP160 PCSK9 PPARGC1B PRKAR2A SRSF10 STOML2 TGFBI TIMM9 TPST1
Column: pone.0123047.s003.xlsx-Table_S2_C5_CC_trt_5_-_trt_0-Unnamed_330

Genes (14): GLRA1 GP5 GPBP1 HBZ MID1 NUP214 PDZD2 PPIG PRKCA SRSF12 SYNPO THBS4 TIMMDC1 TPST2
Column: pone.0123047.s003.xlsx-Table_S2_C5_CC_trt_5_-_trt_0-Unnamed_331

Genes (14): GNRHR GP6 GPN3 HCLS1 MIS12 NUP50 PGC PPP1R9B PRKCE SRSF2 TBCC TINAG TMEM126A TRIM27
Column: pone.0123047.s003.xlsx-Table_S2_C5_CC_trt_5_-_trt_0-Unnamed_332

Genes (14): CPQ GOLM1 GP9 GRIN1 HCN2 NIFK NUP54 PRKCZ PRM1 SUB1 TBCD TMEM143 TNFAIP2 TSPAN12
Column: pone.0123047.s003.xlsx-Table_S2_C5_CC_trt_5_-_trt_0-Unnamed_333

Genes (14): GP1BA GPA33 GSK3B HDAC1 MORF4L2 NUP62 PI3 PRM2 PRSS21 SUDS3 TBCE TMEM186 TNXB TSPAN13
Column: pone.0123047.s003.xlsx-Table_S2_C5_CC_trt_5_-_trt_0-Unnamed_334

Genes (14): GP5 GPC1 GTF2F1 HDAC10 MPHOSPH10 NUP88 PLA2G10 PRPF31 PSEN1 SURF6 TCHP TOMM22 TPT1 TSPAN15
Column: pone.0123047.s003.xlsx-Table_S2_C5_CC_trt_5_-_trt_0-Unnamed_335

Genes (14): GP6 GPC3 GTF2H1 HDAC11 MPZL2 NUP98 PLA2G2A PSG9 PTBP1 SUZ12 TGM1 TOMM34 TSPAN31 USH2A
Column: pone.0123047.s003.xlsx-Table_S2_C5_CC_trt_5_-_trt_0-Unnamed_336

Genes (14): GP9 GPC4 GTF2H4 HDAC2 MRPL10 NUTF2 PLA2G2D PSMG1 PTF1A SYMPK THAP6 TP53 TSPAN9 UTP11
Column: pone.0123047.s003.xlsx-Table_S2_C5_CC_trt_5_-_trt_0-Unnamed_337

Genes (14): GPA33 GPC5 GTF3C1 HDAC3 MRPL12 NXF3 PLA2G2E PTGES RB1 TAF1 TNNC1 TP53AIP1 UGCG UTS2
Column: pone.0123047.s003.xlsx-Table_S2_C5_CC_trt_5_-_trt_0-Unnamed_338

Genes (14): GPC1 GPC6 GTF3C2 HDAC4 MRPL23 NXT1 PLA2G3 PTGS1 RBBP5 TAF10 TNNI3 TRAK1 UGT2B17 VCAN
Column: pone.0123047.s003.xlsx-Table_S2_C5_CC_trt_5_-_trt_0-Unnamed_339

Genes (14): GPC3 GPER1 GTF3C3 HDAC5 MRPL40 OASL PLA2G4B PTPN12 RBM14 TAF11 TNNT2 TRIAP1 UGT2B7 VEGFA
Column: pone.0123047.s003.xlsx-Table_S2_C5_CC_trt_5_-_trt_0-Unnamed_340

Genes (14): CMKLR2 GPC4 GTF3C4 HDAC6 MRPL41 OGG1 PLA2G5 PXMP4 RBM39 TAF12 TOP2A TRMU UTRN VTN
Column: pone.0123047.s003.xlsx-Table_S2_C5_CC_trt_5_-_trt_0-Unnamed_341

Genes (14): GPC5 GPR12 GTF3C5 HDAC7 MRPL42 OIP5 PLA2G7 PYY RBPJ TAF13 TPM1 TRNT1 VAMP8 VWC2
Column: pone.0123047.s003.xlsx-Table_S2_C5_CC_trt_5_-_trt_0-Unnamed_342

Genes (14): GPC6 GPR137B GTF3C6 HDAC8 MRPL51 PAM PLA2R1 RAB14 RCN1 TAF2 TPM2 TSFM VCP WFDC12
Column: pone.0123047.s003.xlsx-Table_S2_C5_CC_trt_5_-_trt_0-Unnamed_343

Genes (14): GPER1 GPR15 GUCY1A1 HDAC9 MRPL52 PARP1 PLG RAB3GAP1 RELA TAF4 TPM3 TUFM VLDLR WFDC2
Column: pone.0123047.s003.xlsx-Table_S2_C5_CC_trt_5_-_trt_0-Unnamed_344

Genes (14): CMKLR2 GPR17 GUCY1B1 HES6 MRPL55 PAX8 PLIN2 RAB3GAP2 REXO4 TAF5 TPM4 TXNRD2 VSIG2 WNT2B
Column: pone.0123047.s003.xlsx-Table_S2_C5_CC_trt_5_-_trt_0-Unnamed_345

Genes (14): GPR12 GPR176 HBA2 HIF1A MRPS10 PCGF6 PLTP RAB5B RPA1 TAF6 TPT1 UCP3 WFS1 WNT5A
Column: pone.0123047.s003.xlsx-Table_S2_C5_CC_trt_5_-_trt_0-Unnamed_346

Genes (14): GPR137B GPR183 HBB HIGD1A MRPS11 PDCD7 PNLIPRP1 RANGAP1 RPAIN TAF6L TPX2 UQCRB XRCC6 YARS1
Column: pone.0123047.s003.xlsx-Table_S2_C5_CC_trt_5_-_trt_0-Unnamed_347

Genes (13): GPR15 GPR19 H4C16 HBD MRPS12 PHB1 PNLIPRP2 RAP1GAP RPF1 TAF7 TRPC4 UQCRC1 ZACN
Column: pone.0123047.s003.xlsx-Table_S2_C5_CC_trt_5_-_trt_0-Unnamed_348

Genes (12): GPR17 GPR20 HBE1 HMGA1 MRPS15 PHF12 PNOC RAPGEF3 RPL11 TAF8 TSC1 UQCRH
Column: pone.0123047.s003.xlsx-Table_S2_C5_CC_trt_5_-_trt_0-Unnamed_349

Genes (12): GPR176 GPR21 HBQ1 HNF1A MRPS16 PHF21A POSTN RAPGEF4 RPL3 TAF9 TTK VDAC1
Column: pone.0123047.s003.xlsx-Table_S2_C5_CC_trt_5_-_trt_0-Unnamed_350

Genes (12): GPR183 GPR22 HBZ HOXC10 MRPS18A PHF5A PPT1 RAPGEFL1 RPL35 TBP TUBB VDAC2
Column: pone.0123047.s003.xlsx-Table_S2_C5_CC_trt_5_-_trt_0-Unnamed_351

Genes (12): GPR19 GPR25 HCLS1 HSPD1 MRPS18C PIF1 PRADC1 RARS1 RPL36 TCOF1 TUBB4B VDAC3
Column: pone.0123047.s003.xlsx-Table_S2_C5_CC_trt_5_-_trt_0-Unnamed_352

Genes (10): ELP1 GPR20 GPR3 HCN2 MRPS21 PITX2 PRELP RASGRP1 RPP30 TDG
Column: pone.0123047.s003.xlsx-Table_S2_C5_CC_trt_5_-_trt_0-Unnamed_353

Genes (11): GPR21 GPR31 HDAC1 IKBKG MRPS22 PMF1 PRG2 RASGRP4 RPP38 TEP1 TUBD1
Column: pone.0123047.s003.xlsx-Table_S2_C5_CC_trt_5_-_trt_0-Unnamed_354

Genes (11): GPR22 GPR32 HDAC10 IL12A MRPS24 PML PRH2 RC3H2 RPP40 TFIP11 TUBE1
Column: pone.0123047.s003.xlsx-Table_S2_C5_CC_trt_5_-_trt_0-Unnamed_355

Genes (11): GPR25 GPR34 HDAC11 IL12B MRPS28 PNMA1 PROK2 RDH16 RPS19 THAP2 TUBG1
Column: pone.0123047.s003.xlsx-Table_S2_C5_CC_trt_5_-_trt_0-Unnamed_356

Genes (11): GPR3 GPR35 HDAC2 IL13RA1 MRPS35 PNO1 PRR4 RECK RPS19BP1 THRAP3 TUBGCP2
Column: pone.0123047.s003.xlsx-Table_S2_C5_CC_trt_5_-_trt_0-Unnamed_357

Genes (11): GPR31 GPR37 HDAC3 IFNLR1 KGD4 POLA1 PRSS2 REG3A RPS7 TIMM50 TUBGCP3
Column: pone.0123047.s003.xlsx-Table_S2_C5_CC_trt_5_-_trt_0-Unnamed_358

Genes (11): GPR32 GPR39 HDAC4 IFNL1 MSN POLH PRSS3 RGS19 RRP1 TOP1 TUBGCP4
Column: pone.0123047.s003.xlsx-Table_S2_C5_CC_trt_5_-_trt_0-Unnamed_359

Genes (11): GPR34 GPR4 HDAC5 IL6R MTSS1 POLI PRSS8 RHBDL1 RRP9 TOP2A TUBGCP5
Column: pone.0123047.s003.xlsx-Table_S2_C5_CC_trt_5_-_trt_0-Unnamed_360

Genes (11): GPR35 GPR42 HDAC6 INCENP MYBBP1A POLQ PSAP RLBP1 RSF1 TOP2B TUBGCP6
Column: pone.0123047.s003.xlsx-Table_S2_C5_CC_trt_5_-_trt_0-Unnamed_361

Genes (11): GPR37 HDAC7 ING2 MYCN POLR1C PTGDR2 PTGDS RNASE3 RTCA TOPBP1 TWF1
Column: pone.0123047.s003.xlsx-Table_S2_C5_CC_trt_5_-_trt_0-Unnamed_362

Genes (11): GPR39 GPR45 HDAC8 INHA MYH10 POLR1E PTHLH ROS1 RUVBL1 TOPORS UPP2
Column: pone.0123047.s003.xlsx-Table_S2_C5_CC_trt_5_-_trt_0-Unnamed_363

Genes (11): GPR4 GPR50 HDAC9 INHBA MYH6 POLR2A PTN RPL7A RUVBL2 TP53 USH1G
Column: pone.0123047.s003.xlsx-Table_S2_C5_CC_trt_5_-_trt_0-Unnamed_364

Genes (11): GPR42 GPR52 HES6 INTS1 MYH7 POLR2B PTX3 S100A12 SAP18 TP53BP1 UTRN
Column: pone.0123047.s003.xlsx-Table_S2_C5_CC_trt_5_-_trt_0-Unnamed_365

Genes (11): GPR55 HIF1A INTS10 MYH9 POLR2D PTGDR2 PVR SAP30 SCARB2 TRIM27 UXT
Column: pone.0123047.s003.xlsx-Table_S2_C5_CC_trt_5_-_trt_0-Unnamed_366

Genes (11): ADGRG1 GPR45 HIGD1A INTS12 MYL2 POLR2E QSOX1 SCAF11 SELP TRRAP VASP
Column: pone.0123047.s003.xlsx-Table_S2_C5_CC_trt_5_-_trt_0-Unnamed_367

Genes (11): GPR50 GPR6 H4C16 INTS2 MYL3 POLR2J RAB35 SDAD1 SELPLG TSPYL2 VILL
Column: pone.0123047.s003.xlsx-Table_S2_C5_CC_trt_5_-_trt_0-Unnamed_368

Genes (10): ADGRG2 GPR52 HMGA1 INTS3 MYL4 POLR2L RBP4 SEMA4F TTF2 VIM
Column: pone.0123047.s003.xlsx-Table_S2_C5_CC_trt_5_-_trt_0-Unnamed_369

Genes (11): GPR55 GPR65 HNF1A INTS4 MYL5 POLR2M REG3A SETX SH2D2A U2AF1 WAS
Column: pone.0123047.s003.xlsx-Table_S2_C5_CC_trt_5_-_trt_0-Unnamed_370

Genes (10): ADGRG1 GPR68 HNRNPA0 INTS5 MYL6 POLR3C REN SHANK1 UBE2I WASF1
Column: pone.0123047.s003.xlsx-Table_S2_C5_CC_trt_5_-_trt_0-Unnamed_371

Genes (11): GPR6 GPR75 HNRNPA1 INTS6 MYL6B POLR3G RNASE2 SIGLEC6 SLC29A2 UBTF WASF2
Column: pone.0123047.s003.xlsx-Table_S2_C5_CC_trt_5_-_trt_0-Unnamed_372

Genes (11): ADGRG2 GPRC5A HNRNPA2B1 INTS7 MYL9 POLR3H RNASE3 SLC11A1 SLU7 UTP18 WASL
Column: pone.0123047.s003.xlsx-Table_S2_C5_CC_trt_5_-_trt_0-Unnamed_373

Genes (11): GPR65 GPRC5C HNRNPC INTS8 MYL11 POLR3K RNASE6 SLC12A1 SMAD2 UTP20 WBP2NL
Column: pone.0123047.s003.xlsx-Table_S2_C5_CC_trt_5_-_trt_0-Unnamed_374

Genes (11): GPR68 GRID2 HNRNPF INTS9 MYO18B POP1 RNASET2 SLC12A2 SMAD4 UTP3 WIPF1
Column: pone.0123047.s003.xlsx-Table_S2_C5_CC_trt_5_-_trt_0-Unnamed_375

Genes (11): GPR75 GRIK1 HNRNPH1 IPO5 MYO1A POP7 RNH1 SLC12A3 SMARCA2 VCX ZW10
Column: pone.0123047.s003.xlsx-Table_S2_C5_CC_trt_5_-_trt_0-Unnamed_376

Genes (10): GPRC5A GRIK2 HNRNPH2 IPO7 MYO1C PPARGC1A RNPEP SLC12A4 SMARCA4 VCX3A
Column: pone.0123047.s003.xlsx-Table_S2_C5_CC_trt_5_-_trt_0-Unnamed_377

Genes (10): GPRC5C GRIK3 HNRNPK ITGA1 MYO3A PPARGC1B RS1 SLC12A6 SMARCA5 VCX3B
Column: pone.0123047.s003.xlsx-Table_S2_C5_CC_trt_5_-_trt_0-Unnamed_378

Genes (10): GRID2 GRIK4 HNRNPL ITGA10 MYO6 PPIG RTN3 SLC13A2 SMARCB1 WDHD1
Column: pone.0123047.s003.xlsx-Table_S2_C5_CC_trt_5_-_trt_0-Unnamed_379

Genes (10): GRIK1 GRIN1 HNRNPM ITGA11 MYO9B PPIH S100A7 SLC14A2 SMARCC1 WDR4
Column: pone.0123047.s003.xlsx-Table_S2_C5_CC_trt_5_-_trt_0-Unnamed_380

Genes (10): GRIK2 GRIN2A HNRNPR ITGA2 MYOM1 PPP1R9B SCG2 SLC15A1 SMARCC2 WRN
Column: pone.0123047.s003.xlsx-Table_S2_C5_CC_trt_5_-_trt_0-Unnamed_381

Genes (10): GRIK3 GRIN2B HNRNPU ITGA3 MYOT PRICKLE1 SCGB1D1 SLC16A1 SMARCD1 XPO1
Column: pone.0123047.s003.xlsx-Table_S2_C5_CC_trt_5_-_trt_0-Unnamed_382

Genes (10): GRIK4 GRIN2C HNRNPUL1 ITGA5 NARF PRM1 SCGB1D2 SLC16A2 SMARCD2 XRCC6
Column: pone.0123047.s003.xlsx-Table_S2_C5_CC_trt_5_-_trt_0-Unnamed_383

Genes (10): GRIN1 GRM1 HNRNPDL ITGA8 NCAPD2 PRM2 SCRG1 SLC16A3 SMARCD3 XRN2
Column: pone.0123047.s003.xlsx-Table_S2_C5_CC_trt_5_-_trt_0-Unnamed_384

Genes (10): GRIN2A GRM2 HOXC10 ITGA9 NUCLEOLIN PRPF18 SCUBE1 SLC16A4 SMARCE1 YEATS4
Column: pone.0123047.s003.xlsx-Table_S2_C5_CC_trt_5_-_trt_0-Unnamed_385

Genes (10): GRIN2B GRM3 HSPD1 ITGAD NDC80 PRPF31 SDF2 SLC16A5 SMC3 ZBTB16
Column: pone.0123047.s003.xlsx-Table_S2_C5_CC_trt_5_-_trt_0-Unnamed_386

Genes (10): ELP1 GRIN2C GRM4 ITGAE NDE1 PRPF8 SECTM1 SLC16A6 SMUG1 ZNF148
Column: pone.0123047.s003.xlsx-Table_S2_C5_CC_trt_5_-_trt_0-Unnamed_387

Genes (10): GRM1 GRM5 IKBKG ITGAM NEB PSEN1 SEMA3A SLC16A7 SNAPC4 ZPR1
Column: pone.0123047.s003.xlsx-Table_S2_C5_CC_trt_5_-_trt_0-Unnamed_388

Genes (10): GRM2 GRM6 IL12A ITGAX NEDD9 PSEN2 SEMA3E SLC16A8 SP100 ZNF274
Column: pone.0123047.s003.xlsx-Table_S2_C5_CC_trt_5_-_trt_0-Unnamed_389

Genes (10): GRM3 GRM7 IL12B ITGB3 NEFL PTBP1 SEMA3F SLC17A1 SP140 ZNF281
Column: pone.0123047.s003.xlsx-Table_S2_C5_CC_trt_5_-_trt_0-Unnamed_390

Genes (10): GRM4 GRM8 IL13RA1 ITGB4 NEFM NOAZFP PTF1A SEMG1 SLC17A2 SPTBN1
Column: pone.0123047.s003.xlsx-Table_S2_C5_CC_trt_5_-_trt_0-Unnamed_391

Genes (10): GRM5 GRPR IFNLR1 ITGB6 NEK11 PTGER3 SEMG2 SLC17A3 SPTBN4 ZNF346
Column: pone.0123047.s003.xlsx-Table_S2_C5_CC_trt_5_-_trt_0-Unnamed_392

Genes (10): GRM6 GUCY2D IFNL1 ITGB7 NEK2 PTGES3 SERPINA1 SLC17A4 SRP68 ZNF350
Column: pone.0123047.s003.xlsx-Table_S2_C5_CC_trt_5_-_trt_0-Unnamed_393

Genes (10): GRM7 GUCY2F IL6R ITGB8 NF2 PUF60 SERPINA5 SLC17A5 SRSF10 ZNF43
Column: pone.0123047.s003.xlsx-Table_S2_C5_CC_trt_5_-_trt_0-Unnamed_394

Genes (10): GRM8 GYPB INCENP IVNS1ABP NHP2 PURA SERPINA7 SLC18A2 SRSF12 ZNF506
Column: pone.0123047.s003.xlsx-Table_S2_C5_CC_trt_5_-_trt_0-Unnamed_395

Genes (10): GRPR GYPC ING2 JAZF1 PURB SERPINF1 SLC18A3 SNU13 SRSF2 ZNF638
Column: pone.0123047.s003.xlsx-Table_S2_C5_CC_trt_5_-_trt_0-Unnamed_396

Genes (9): GUCY2D GYPE INHA KAT5 NIN RAD50 SFN SLC19A1 SUB1
Column: pone.0123047.s003.xlsx-Table_S2_C5_CC_trt_5_-_trt_0-Unnamed_397

Genes (9): GUCY2F HAS1 INHBA KATNB1 NLRP5 RAD51 SFRP1 SLC1A1 SUDS3
Column: pone.0123047.s003.xlsx-Table_S2_C5_CC_trt_5_-_trt_0-Unnamed_398

Genes (9): GYPB HAS2 INTS1 KCNA1 NOC4L RAE1 SFRP4 SLC1A2 SUPV3L1
Column: pone.0123047.s003.xlsx-Table_S2_C5_CC_trt_5_-_trt_0-Unnamed_399

Genes (9): GYPC HAS3 INTS10 KCNA2 NOL3 RALY SFRP5 SLC1A3 SURF6
Column: pone.0123047.s003.xlsx-Table_S2_C5_CC_trt_5_-_trt_0-Unnamed_400

Genes (9): GYPE HBEGF INTS12 KCNA3 NOL4 RANBP2 SFTPD SLC1A4 SUZ12
Column: pone.0123047.s003.xlsx-Table_S2_C5_CC_trt_5_-_trt_0-Unnamed_401

Genes (9): HAS1 HCAR3 INTS2 KCNA4 NOL6 RANGAP1 SGCA SLC1A5 SYMPK
Column: pone.0123047.s003.xlsx-Table_S2_C5_CC_trt_5_-_trt_0-Unnamed_402

Genes (9): HAS2 HCN2 INTS3 KCNA5 NOL8 RB1 SGCB SLC1A6 TAF1
Column: pone.0123047.s003.xlsx-Table_S2_C5_CC_trt_5_-_trt_0-Unnamed_403

Genes (9): HAS3 HCRTR1 INTS4 KCNA6 NOLC1 RBBP5 SGCD SLC20A2 TAF10
Column: pone.0123047.s003.xlsx-Table_S2_C5_CC_trt_5_-_trt_0-Unnamed_404

Genes (9): HBEGF HCRTR2 INTS5 KCNB2 NOM1 RBM14 SGCE SLC22A1 TAF11
Column: pone.0123047.s003.xlsx-Table_S2_C5_CC_trt_5_-_trt_0-Unnamed_405

Genes (9): HCAR3 HFE INTS6 KCNC1 NOP10 RBM39 SGCG SLC22A13 TAF12
Column: pone.0123047.s003.xlsx-Table_S2_C5_CC_trt_5_-_trt_0-Unnamed_406

Genes (9): HCN2 HLA-DRB4 INTS7 KCNC3 NOP14 RBPJ SHH SLC22A14 TAF13
Column: pone.0123047.s003.xlsx-Table_S2_C5_CC_trt_5_-_trt_0-Unnamed_407

Genes (9): HCRTR1 HLA-DRB5 INTS8 KCNC4 NOP2 RCC1 SLC22A2 SLIT1 TAF2
Column: pone.0123047.s003.xlsx-Table_S2_C5_CC_trt_5_-_trt_0-Unnamed_408

Genes (9): HCRTR2 HNRNPM INTS9 KCND3 NOP56 RELA SLC22A3 SLIT2 TAF4
Column: pone.0123047.s003.xlsx-Table_S2_C5_CC_trt_5_-_trt_0-Unnamed_409

Genes (9): HFE HOMER1 IPO5 KCNE1 NOP58 REPIN1 SLC22A6 SLIT3 TAF5
Column: pone.0123047.s003.xlsx-Table_S2_C5_CC_trt_5_-_trt_0-Unnamed_410

Genes (9): HLA-DRB4 HPN IPO7 KCNE5 NPM1 RETSAT SLC22A7 SMC3 TAF6
Column: pone.0123047.s003.xlsx-Table_S2_C5_CC_trt_5_-_trt_0-Unnamed_411

Genes (9): HLA-DRB5 HPS1 ITGA1 KCNE2 NPM2 REXO4 SLC22A8 SMR3A TAF6L
Column: pone.0123047.s003.xlsx-Table_S2_C5_CC_trt_5_-_trt_0-Unnamed_412

Genes (9): HNRNPM HRH1 ITGA10 KCNG2 NR0B1 RGS12 SLC23A1 SMR3B TAF7
Column: pone.0123047.s003.xlsx-Table_S2_C5_CC_trt_5_-_trt_0-Unnamed_413

Genes (9): HOMER1 HRH2 ITGA11 KCNH1 NSL1 RPA1 SLC23A2 SNTB1 TAF8
Column: pone.0123047.s003.xlsx-Table_S2_C5_CC_trt_5_-_trt_0-Unnamed_414

Genes (9): HPN HRH3 ITGA2 KCNH2 NSUN2 RPA2 SLC24A1 SNTB2 TAF9
Column: pone.0123047.s003.xlsx-Table_S2_C5_CC_trt_5_-_trt_0-Unnamed_415

Genes (9): HPS1 HS3ST3B1 ITGA3 KCNH4 NUDT21 RPA3 SLC26A2 SNTG1 TAP2
Column: pone.0123047.s003.xlsx-Table_S2_C5_CC_trt_5_-_trt_0-Unnamed_416

Genes (9): HRH1 HS6ST1 ITGA5 KCNJ1 NUFIP1 RPA4 SLC26A3 SNTG2 TBP
Column: pone.0123047.s003.xlsx-Table_S2_C5_CC_trt_5_-_trt_0-Unnamed_417

Genes (9): HRH2 HTR1A ITGA8 KCNJ14 NUFIP2 RPAIN SLC28A1 SOD1 TCOF1
Column: pone.0123047.s003.xlsx-Table_S2_C5_CC_trt_5_-_trt_0-Unnamed_418

Genes (9): HRH3 HTR1B ITGA9 KCNJ3 NUMA1 RPF1 SLC28A2 SPACA3 TDG
Column: pone.0123047.s003.xlsx-Table_S2_C5_CC_trt_5_-_trt_0-Unnamed_419

Genes (9): HS3ST3B1 HTR1D ITGAD KCNJ4 OASL RPL11 SLC29A1 SPG7 TEP1
Column: pone.0123047.s003.xlsx-Table_S2_C5_CC_trt_5_-_trt_0-Unnamed_420

Genes (9): HS6ST1 HTR1E ITGAE KCNJ5 OIP5 RPL3 SLC2A1 SPINK5 TFB2M
Column: pone.0123047.s003.xlsx-Table_S2_C5_CC_trt_5_-_trt_0-Unnamed_421

Genes (9): HTR1A HTR1F ITGAM KCNJ6 PAFAH1B1 RPL35 SLC2A2 SPINT1 TFIP11
Column: pone.0123047.s003.xlsx-Table_S2_C5_CC_trt_5_-_trt_0-Unnamed_422

Genes (9): HTR1B HTR2A ITGAX KCNJ8 PALLD RPL36 SLC30A3 SPINT2 THAP2
Column: pone.0123047.s003.xlsx-Table_S2_C5_CC_trt_5_-_trt_0-Unnamed_423

Genes (9): HTR1D HTR2B ITGB3 KCNK1 PAM RPP30 SLC33A1 SPN THRAP3
Column: pone.0123047.s003.xlsx-Table_S2_C5_CC_trt_5_-_trt_0-Unnamed_424

Genes (9): HTR1E HTR3A ITGB4 KCNK6 PARP1 RPP38 SLC34A2 SRGN TIMM23
Column: pone.0123047.s003.xlsx-Table_S2_C5_CC_trt_5_-_trt_0-Unnamed_425

Genes (9): HTR1F HTR3B ITGB6 KCNMA1 PARVG RPP40 SLC35B1 SSPN TIMM44
Column: pone.0123047.s003.xlsx-Table_S2_C5_CC_trt_5_-_trt_0-Unnamed_426

Genes (9): HTR2A HTR4 ITGB7 KCNMB2 PCDH15 RPS19 SLC39A1 SST TIMM50
Column: pone.0123047.s003.xlsx-Table_S2_C5_CC_trt_5_-_trt_0-Unnamed_427

Genes (9): HTR2B HTR5A ITGB8 KCNMB3 PCGF5 RPS19BP1 SLC39A7 TAC1 TOP1
Column: pone.0123047.s003.xlsx-Table_S2_C5_CC_trt_5_-_trt_0-Unnamed_428

Genes (9): HTR3A HTR6 IVNS1ABP KCNMB4 PCM1 RPS7 SLC3A1 TAC3 TOP2A
Column: pone.0123047.s003.xlsx-Table_S2_C5_CC_trt_5_-_trt_0-Unnamed_429

Genes (9): HTR3B HTR7 JAKMIP1 KCNN1 PCNA RRP1 SLC4A2 TCN2 TOP2B
Column: pone.0123047.s003.xlsx-Table_S2_C5_CC_trt_5_-_trt_0-Unnamed_430

Genes (9): HTR4 ICAM1 JAZF1 KCNN3 PDLIM5 RRP9 SLC4A3 TFF3 TOPBP1
Column: pone.0123047.s003.xlsx-Table_S2_C5_CC_trt_5_-_trt_0-Unnamed_431

Genes (9): HTR5A ICAM2 KAT5 KCNN4 PIF1 RSF1 SLC5A6 TFPI2 TOPORS
Column: pone.0123047.s003.xlsx-Table_S2_C5_CC_trt_5_-_trt_0-Unnamed_432

Genes (9): HTR6 ICAM3 KATNB1 KCNQ1 PKD2 RTCA SLC6A1 TFRC TP53
Column: pone.0123047.s003.xlsx-Table_S2_C5_CC_trt_5_-_trt_0-Unnamed_433

Genes (9): HTR7 ICAM5 KCNA1 KCNQ2 PKHD1 RTN4 SLC6A2 TGFB1 TP53BP1
Column: pone.0123047.s003.xlsx-Table_S2_C5_CC_trt_5_-_trt_0-Unnamed_434

Genes (9): ICAM1 IFNAR1 KCNA2 KCNQ3 PKP1 RUVBL1 SLC6A7 TGFB2 TRIM27
Column: pone.0123047.s003.xlsx-Table_S2_C5_CC_trt_5_-_trt_0-Unnamed_435

Genes (9): ICAM2 IFNAR2 KCNA3 KCNQ5 PLK1 RUVBL2 SLC6A9 TGFBI TRPC4AP
Column: pone.0123047.s003.xlsx-Table_S2_C5_CC_trt_5_-_trt_0-Unnamed_436

Genes (9): ICAM3 IFNGR1 KCNA4 KCNS1 PMF1 SAP18 SLC7A2 THBS4 TRRAP
Column: pone.0123047.s003.xlsx-Table_S2_C5_CC_trt_5_-_trt_0-Unnamed_437

Genes (9): ICAM5 IFNGR2 KCNA5 KDM5A PML SAP30 SLC9A6 TINAG TSPYL2
Column: pone.0123047.s003.xlsx-Table_S2_C5_CC_trt_5_-_trt_0-Unnamed_438

Genes (9): ECPAS IFNAR1 IGF2R KCNA6 PNMA1 SCAF11 SLCO1B1 TMPRSS11D TTF2
Column: pone.0123047.s003.xlsx-Table_S2_C5_CC_trt_5_-_trt_0-Unnamed_439

Genes (9): IFNAR2 IGSF1 KCNB2 KIF11 PNN SCRN1 SLCO2A1 TNFAIP2 U2AF1
Column: pone.0123047.s003.xlsx-Table_S2_C5_CC_trt_5_-_trt_0-Unnamed_440

Genes (9): IFNGR1 IGSF6 KCNC1 KIF15 PNO1 SDAD1 SNTB2 TNFRSF11B UBE2I
Column: pone.0123047.s003.xlsx-Table_S2_C5_CC_trt_5_-_trt_0-Unnamed_441

Genes (9): IFNGR2 IL11RA KCNC3 KIF1B POLA1 SENP2 SOD3 TNXB UBTF
Column: pone.0123047.s003.xlsx-Table_S2_C5_CC_trt_5_-_trt_0-Unnamed_442

Genes (9): IGF2R IL12RB1 KCNC4 KIF22 POLB SETX SPHK1 TPT1 UGGT2
Column: pone.0123047.s003.xlsx-Table_S2_C5_CC_trt_5_-_trt_0-Unnamed_443

Genes (9): IGSF1 IL12RB2 KCND3 KIF23 POLG2 SF1 SPHK2 USH2A UTP18
Column: pone.0123047.s003.xlsx-Table_S2_C5_CC_trt_5_-_trt_0-Unnamed_444

Genes (9): IGSF6 IL13RA1 KCNE1 KIF25 POLR1C SF3A1 SPINT1 UTP11 UTP20
Column: pone.0123047.s003.xlsx-Table_S2_C5_CC_trt_5_-_trt_0-Unnamed_445

Genes (9): IL11RA IL15 KCNE5 KIF2C POLR1E SF3A2 SPINT2 UTP3 UTS2
Column: pone.0123047.s003.xlsx-Table_S2_C5_CC_trt_5_-_trt_0-Unnamed_446

Genes (9): IL12RB1 IL17RB KCNE2 KIF3B POLR2A SF3A3 SPTAN1 VCAN VCX
Column: pone.0123047.s003.xlsx-Table_S2_C5_CC_trt_5_-_trt_0-Unnamed_447

Genes (9): IL12RB2 IL1R1 KCNG2 KIF3C POP1 SF3B2 SSR3 VCX3A VEGFA
Column: pone.0123047.s003.xlsx-Table_S2_C5_CC_trt_5_-_trt_0-Unnamed_448

Genes (9): IL13RA1 IL1RAP KCNH1 KIF5A POP7 SF3B3 ST6GALNAC4 VCX3B VTN
Column: pone.0123047.s003.xlsx-Table_S2_C5_CC_trt_5_-_trt_0-Unnamed_449

Genes (9): IL15 IL36R KCNH2 KIF5B PPL SF3B4 STAC VWC2 WDHD1
Column: pone.0123047.s003.xlsx-Table_S2_C5_CC_trt_5_-_trt_0-Unnamed_450

Genes (8): IL17RB IL27RA KCNH4 KIF5C PPP4R2 STBD1 VWF WDR4
Column: pone.0123047.s003.xlsx-Table_S2_C5_CC_trt_5_-_trt_0-Unnamed_451

Genes (9): IFNLR1 IL1R1 KCNJ1 KIFAP3 PRC1 SLC29A2 STEAP2 WFDC12 WRN
Column: pone.0123047.s003.xlsx-Table_S2_C5_CC_trt_5_-_trt_0-Unnamed_452

Genes (9): IFNL1 IL1RAP KCNJ14 KIFC3 PSEN1 SLU7 STRN4 WFDC2 XPO1
Column: pone.0123047.s003.xlsx-Table_S2_C5_CC_trt_5_-_trt_0-Unnamed_453

Genes (9): IL2RB IL36R KCNJ3 KLC1 PSEN2 SMAD2 STS WNT2B XRCC6
Column: pone.0123047.s003.xlsx-Table_S2_C5_CC_trt_5_-_trt_0-Unnamed_454

Genes (9): IL27RA IL2RG KCNJ4 KLC2 PTBP1 SMAD4 STX16 WNT5A XRN2
Column: pone.0123047.s003.xlsx-Table_S2_C5_CC_trt_5_-_trt_0-Unnamed_455

Genes (9): IFNLR1 IL4R KCNJ5 KPNA1 PTK2 SMARCA2 STX2 YARS1 YEATS4
Column: pone.0123047.s003.xlsx-Table_S2_C5_CC_trt_5_-_trt_0-Unnamed_456

Genes (8): IFNL1 IL6R KCNJ6 KPNA3 PTPN21 SMARCA4 SYTL1 ZBTB16
Column: pone.0123047.s003.xlsx-Table_S2_C5_CC_trt_5_-_trt_0-Unnamed_457

Genes (8): IL2RB IL6ST KCNJ8 KPNB1 PURA SMARCA5 SYTL2 ZNF148
Column: pone.0123047.s003.xlsx-Table_S2_C5_CC_trt_5_-_trt_0-Unnamed_458

Genes (8): IL2RG IL9R KCNK1 KRTCAP2 PURB SMARCB1 TAC3 ZPR1
Column: pone.0123047.s003.xlsx-Table_S2_C5_CC_trt_5_-_trt_0-Unnamed_459

Genes (8): IL4R INSR KCNK6 L3MBTL4 PXN SMARCC1 TARS1 ZNF274
Column: pone.0123047.s003.xlsx-Table_S2_C5_CC_trt_5_-_trt_0-Unnamed_460

Genes (8): IL6R ITGA1 KCNMA1 LAMB1 RABGAP1 SMARCC2 TEP1 ZNF281
Column: pone.0123047.s003.xlsx-Table_S2_C5_CC_trt_5_-_trt_0-Unnamed_461

Genes (8): IL6ST ITGA10 KCNMB2 LAMC1 NOAZFP RAD51 SMARCD1 TM4SF4
Column: pone.0123047.s003.xlsx-Table_S2_C5_CC_trt_5_-_trt_0-Unnamed_462

Genes (8): IL9R ITGA11 KCNMB3 LDB1 RAE1 SMARCD2 TMBIM6 ZNF346
Column: pone.0123047.s003.xlsx-Table_S2_C5_CC_trt_5_-_trt_0-Unnamed_463

Genes (8): INSR ITGA2 KCNMB4 LDLRAP1 RAN SMARCD3 TMED10 ZNF350
Column: pone.0123047.s003.xlsx-Table_S2_C5_CC_trt_5_-_trt_0-Unnamed_464

Genes (8): ITGA1 ITGA3 KCNN1 LIG4 RANBP9 SMARCE1 TMED2 ZNF43
Column: pone.0123047.s003.xlsx-Table_S2_C5_CC_trt_5_-_trt_0-Unnamed_465

Genes (8): ITGA10 ITGA5 KCNN3 LMO4 RB1 SMC1A TMEM59L ZNF506
Column: pone.0123047.s003.xlsx-Table_S2_C5_CC_trt_5_-_trt_0-Unnamed_466

Genes (8): ITGA11 ITGA8 KCNN4 MAD2L1 RBPJ SMC2 TMX1 ZNF638
Column: pone.0123047.s003.xlsx-Table_S2_C5_CC_trt_5_-_trt_0-Unnamed_467

Genes (7): ITGA2 ITGA9 KCNQ1 MAGED1 RCC1 SMC3 TNF
Column: pone.0123047.s003.xlsx-Table_S2_C5_CC_trt_5_-_trt_0-Unnamed_468

Genes (7): ITGA3 ITGAD KCNQ2 MAGEE1 REPIN1 SMG6 TNFRSF6B
Column: pone.0123047.s003.xlsx-Table_S2_C5_CC_trt_5_-_trt_0-Unnamed_469

Genes (7): ITGA5 ITGAE KCNQ3 MAGT1 REXO4 SMNDC1 TNFSF10
Column: pone.0123047.s003.xlsx-Table_S2_C5_CC_trt_5_-_trt_0-Unnamed_470

Genes (7): ITGA8 ITGAM KCNQ5 MAP1A RFC1 SMUG1 TNFSF13B
Column: pone.0123047.s003.xlsx-Table_S2_C5_CC_trt_5_-_trt_0-Unnamed_471

Genes (7): ITGA9 ITGAX KCNS1 MAP1B RFC2 SNAPC4 TP53
Column: pone.0123047.s003.xlsx-Table_S2_C5_CC_trt_5_-_trt_0-Unnamed_472

Genes (7): ITGAD ITGB3 KDM5A MAP2 RFC3 SNRNP200 TPP1
Column: pone.0123047.s003.xlsx-Table_S2_C5_CC_trt_5_-_trt_0-Unnamed_473

Genes (7): ECPAS ITGAE ITGB4 MAP3K13 RFC4 SNRNP25 TPPP
Column: pone.0123047.s003.xlsx-Table_S2_C5_CC_trt_5_-_trt_0-Unnamed_474

Genes (7): ITGAM ITGB6 KIF11 MAP3K3 RFC5 SNRNP40 TPST1
Column: pone.0123047.s003.xlsx-Table_S2_C5_CC_trt_5_-_trt_0-Unnamed_475

Genes (7): ITGAX ITGB7 KIF15 MAP4 RGS12 SNRNP48 TPST2
Column: pone.0123047.s003.xlsx-Table_S2_C5_CC_trt_5_-_trt_0-Unnamed_476

Genes (7): ITGB3 ITGB8 KIF1B MAP7 RNF19A SNRNP70 TRH
Column: pone.0123047.s003.xlsx-Table_S2_C5_CC_trt_5_-_trt_0-Unnamed_477

Genes (7): ITGB4 ITPR1 KIF22 MAPT RPA1 SNRPA TRIM27
Column: pone.0123047.s003.xlsx-Table_S2_C5_CC_trt_5_-_trt_0-Unnamed_478

Genes (7): ITGB6 JAG2 KIF23 MARK4 RPA2 SNRPA1 TSPAN12
Column: pone.0123047.s003.xlsx-Table_S2_C5_CC_trt_5_-_trt_0-Unnamed_479

Paper: PMC4386824 (part 40 of 41)
